Gene lists read by software from the paper's tables and supplementary files (Rummagene). Names were converted to human gene symbols, whatever the organism studied; row order is not kept.

Genes (12): CA9, CCKBR, CD276, CD33, CD37, ERBB2, FAP, FGFR3, FOLH1, GRPR, PTPRC, SSTR2
Column: v1.xml-Table_3-Target

Paper: PMC11340123
